Paper: PMC10360253
Gene lists read by software from the paper's tables and supplementary files (Rummagene). Names were converted to human gene symbols, whatever the organism studied; row order is not kept.

Column: 12967_2023_Article_4356.pdf-9-Unnamed_2
Genes (8): MARCO, SLC22A8, MRC1, CD8A, CD3E, MIOX, IL11, NAT8
